Gene lists read by software from the paper's tables and supplementary files (Rummagene). Names were converted to human gene symbols, whatever the organism studied; row order is not kept.

Genes (432): NMI, THSD1, CDR2L, FN1, MEDAG, SLIT3, ASB4, PHKA1, P3H4, MRC2, MSN, IGSF3, CCN2, MOB3B, FRMD6, PROCR, F2R, DCLK1, CFH, SNAI2, ABI3BP, APOBEC3A, MGST1, SRPX, SPARC, EEIG2, PLTP, ADCY3, FAM171A1, ADAMTSL5, FAT1, PFKFB1, RGS18, ENC1, CCND2, ACVRL1, COLGALT2, KCTD12, MID1, EMILIN3, NAAA, FAM180B, SERPINE1, CD9, BMP5, SERPINH1, ANKRD2, CXCL11, TRIM47, MXRA7, ATF5, ITGBL1, SFRP4, SCN2A, PHLDA3, ITGA4, SLC2A3, PAPLN, GNG2, EPHA3, FBLN2, ARHGAP22, HBB, S100A6, ANXA5, MYH11, IGSF10, GASK1B, SYNE3, BICC1, TRPV2, SEMA4F, GPR162, SEMA6D, FKBP7, WDFY4, C1QTNF2, CALHM2, FGF18, NCF2, MYO1F, PLXNB2, SNCAIP, ANXA2, LOXL1, AMPH, PODN, COL6A3, TGFB3, PXDN, CCL2, TNMD, C7, AFAP1L2, PLCB2, RALGPS2, SYBU, MMP25, GUCY1B1, OLFML2B, DKK3, FBXL4, TTYH3, MMP2, C1QTNF6, MYL6B, PLEKHA4, PRG4, HIC1, SDC2, EMP1, SCG3, DCHS1, COL6A2, OLFML3, CLIC1, CNN3, COL8A2, PPP1R3B, SEMA3D, DDIT4, KCNT1, RORC, KLHL34, PTPRC, CDKL5, EFHD2, HBA2, ZNF385B, SELL, PRKAR2B, MCUB, HEMGN, TPSD1, SUSD5, IL34, FREM1, BGN, LDLRAD3, KLHL33, MYADM, OMD, LOXL3, GHRL, HMCN2, S100A4, FLNA, ACTA2, TNFRSF12A, MBOAT2, ADAMTSL2, LMO3, LRRN4CL, IL23R, ARF3, ACTG2, MATN2, DUSP5, GXYLT2, RND3, IGFBP6, TNC, TCEAL9, RASL11B, CD248, FHL2, LMNA, PTCH2, IGFBP7, COL12A1, CD163L1, PFKFB3, FLACC1, PDE7B, HSPG2, LRRC25, CARD9, SLA, PKHD1L1, LYN, DPT, MARCKS, SPRED1, PKIB, ATP8B1, COL4A1, SGCE, MYOM3, GADL1, SLC12A7, COL21A1, SOD3, CLIC4, GYPA, AKAP12, ADGRL3, DAPK1, ANGPTL7, CNN1, TMEM119, NGFR, CTHRC1, DUSP6, AGMAT, LGALS3, SLC16A3, THBD, TGFBR2, NTN1, C1QTNF3, TNXB, CD109, KIAA1755, FKBP10, COL1A1, KAZALD1, EXPH5, COL14A1, PFKP, ISLR, PCOLCE, LCP1, TRIL, OSBPL3, TPBG, PGM1, SERTAD4, TIMP1, CFHR4, WWTR1, TMEM204, MAP2, DACT1, CAPN5, SLC1A4, DYNLL1, PAM, PROS1, ANXA1, THBS1, EGR2, LRRC7, PIK3R5, LTBP2, MAST3, CRIP1, CPA3, COMP, KCNE4, HSPA4L, ATP10A, SLC35F2, RNF24, CHD3, UCP3, ANTXR2, FAP, VCAM1, LUM, ARHGAP45, NECTIN3, SLFN13, GALNT16, RNF157, ENAH, CELSR3, SERPINE2, COL3A1, GEM, PTPRD, QPCT, S100A11, ELOVL5, SPATS2L, TPPP3, MSX1, NHSL2, ANO4, MYH13, TUBA1B, TSPAN11, CSPG4, LASP1, RET, CSF1, SERPINA1, ITM2A, SH3BGRL, DPYSL3, NID1, FYB1, ARX, AGRN, PDLIM4, LTC4S, RASSF2, CD58, ADAMTS12, INHBA, SPRED2, SNX7, TMEFF2, CCDC3, LFNG, CAPN6, TLNRD1, MYOC, TAGLN2, FNDC5, SEMA4A, PIK3AP1, MXRA5, ITGA5, PLAU, PTPRE, OGN, SMOC2, CXCL14, VIT, MNDA, LRCH2, THBS4, CRISPLD2, SPARCL1, SCN5A, PAX3, COL11A1, NPR3, ROBO1, MMRN1, PTMA, VASH1, CCND1, CRIP2, CCDC80, LAMA4, CSRP3, BTG3, ALDH3A1, ALAS2, ADAMTS2, GLT8D2, THY1, EAF2, DLK1, ADCY7, NCALD, DDI2, HK2, CD52, ANOS1, FAM78A, OAF, STMN2, ADAMTS8, MYBPC2, SDK1, CD44, PLN, GDA, CILP2, FKBP9, IRF1, ALDOC, PMP22, MTMR11, FSTL3, ARHGEF26, MS4A4A, ADAMTSL3, SNCA, ADAMTS15, MYH7B, RAB31, NIBAN2, ALOX5AP, NDST3, ANGPTL1, C1QTNF1, LHFPL2, COL5A2, FYB2, CHAF1B, ARL4A, PCSK6, CYTH3, FMO2, VIM, PPBP, FMOD, RCN3, CCL21, FADS2, PGF, CLIC2, COL6A1, APP, SH3BGRL3, PPP1R1C, SIGLEC11, AGTR1, ALDH1A2, COL5A1, GSN, SEC24D, CLU, TNFAIP6, TAGLN, CA1, SRPX2, GPR65, ZFP36L2, ITIH5, FGL2, PLXDC1, CRISPLD1, CSF3R, LTBP4, MYL2, ENPP1, TMSB4X, ACVR2B, GPNMB, ENOX2, DOCK8, RIMBP2, NTN4, TMSB10, RERG, MYOZ2, ACTN1, NCS1
Column: 12864_2017_3799_MOESM2_ESM.xlsx-Table_S1-Additional_file_1_Table_S1_The_list_of_differentially_expressed_WSD_CR_genes_identified_in_the_present_study
Caption: using an ABI7900 thermocycler (Applied Biosystems, Inc). Primer sequences are shown in Additional file **2**  The list of differentially expressed WSD/CR genes identified in the present study. Table S2. The list of differentially expressed CR/WSD genes identified in the present study. Table S3. Erythroid genes identified in the present study. Table S4. qRT-PCR primers used in the study. (XLSX 327 kb)

Genes (424): SEPTIN6, ADAMTS2, THBD, CELSR3, MOB3B, SRPX, COL6A3, MYL2, ANOS1, TPBG, GPR162, SRPX2, PHLDA3, SPRED1, EGR2, FNDC5, AGTR1, MYH13, ITGA4, CCDC3, TAGLN, CNN3, SH3BGRL, LOXL3, NECTIN3, CCND1, NTN4, MYOM3, PTMA, CCN2, PGM1, SFRP4, ALDH3A1, SH3BGRL3, MEDAG, CD44, SCG3, TNFAIP6, FKBP10, BGN, LASP1, F2R, CSRP3, ALOX5AP, MBOAT2, SPRED2, TPSD1, STMN2, SCN5A, PFKP, PALS2, DOCK8, LRCH2, EMILIN3, ACVRL1, FAM180B, COL14A1, PDLIM4, MYH11, SERPINH1, MS4A4A, DLK1, PODN, GEM, PIK3R5, C1QTNF3, QPCT, CXCL14, MYADM, MMP25, C7, COL8A2, CSF3R, CHAF1B, C1QTNF1, DYNLL1, SDC2, MYL6B, THY1, MMRN1, MCUB, FMO2, SLA, NCF2, THSD1, COL11A1, VCAM1, ADAMTSL3, CCND2, TGFB3, ADGRL3, TMEFF2, FADS2, DCHS1, COL4A1, PKHD1L1, MXRA7, KCNE4, PPBP, CSPG4, FAM78A, VIT, RASL11B, NCS1, HK2, SPARC, SNCA, CD248, MYH7B, COMP, ADAMTSL5, TTYH3, ACVR2B, COL21A1, KCTD12, SEC24D, CLIC4, EFHD2, KLHL33, ADAMTS8, ARHGAP45, CDKL5, MMP2, ALAS2, ACTG2, SELL, MID1, RGS18, PRG4, ITGA5, HSPA4L, P3H4, PPP1R1C, CTHRC1, MGST1, GDA, SLFN13, CXCL11, FKBP9, TIMP1, BMP5, CD163L1, PLXDC1, CLIC2, IGFBP6, FLNA, FYB1, FAT1, IL23R, PLEKHA4, RNF157, CNN1, SUSD5, LDLRAD3, ENAH, FMOD, DCLK1, COL12A1, RORC, LAMA4, HBB, FLACC1, PLTP, MYBPC2, PRKAR2B, DUSP6, SPARCL1, LYN, SEMA3D, DPYSL3, EMP1, ARL4A, ABI3BP, CYTH3, VIM, SMOC2, SEMA4A, MSX1, PMP22, ATP10A, KIAA1755, PTPRD, ANXA1, RAB31, MYO1F, LCP1, KLHL34, TMSB10, DDIT4, S100A6, CAPN6, MATN2, NIBAN2, PFKFB1, MNDA, CD109, RIMBP2, TNMD, IGFBP7, KCNT1, KAZALD1, THBS4, OGN, SLC1A4, PCSK6, LTC4S, ADAMTSL2, MAST3, GPNMB, SYBU, LRRC7, TPPP3, LFNG, ATP8B1, COL1A1, IGSF10, RALGPS2, PTCH2, PCOLCE, MAP2, CD9, ANXA5, TLNRD1, ISLR, NDST3, IL34, CCL2, FBXL4, LRRN4CL, FGL2, PKIB, AMPH, PGF, ADAMTS15, FAM171A1, ASB4, WDFY4, WWTR1, LGALS3, MXRA5, NTN1, FHL2, VASH1, ITIH5, PROCR, MSN, SEMA6D, COL5A1, FYB2, TCEAL9, ENOX2, CCL21, NGFR, SNAI2, OLFML2B, NCALD, PLXNB2, PAM, AGRN, GHRL, CFHR4, GSN, PLAU, CHD3, CRISPLD2, CD52, SDK1, CILP2, GALNT16, PLN, TRIM47, PROS1, ARX, EAF2, RND3, RCN3, CSF1, EEIG2, MYOC, TRIL, RET, PIK3AP1, GADL1, OLFML3, CALHM2, NAAA, FAP, DUSP5, LMO3, FSTL3, CARD9, NPR3, AGMAT, TNFRSF12A, C1QTNF6, EPHA3, IGSF3, HEMGN, ANGPTL7, OAF, DPT, COL6A2, ANGPTL1, FRMD6, LHFPL2, SLC35F2, CPA3, ARF3, DKK3, CD58, SNX7, ENPP1, ITGBL1, ALDH1A2, PHKA1, MYOZ2, TMEM119, SNCAIP, SERPINE2, SOD3, MARCKS, GASK1B, ADAMTS12, IRF1, DACT1, TGFBR2, CCDC80, SGCE, HMCN2, PAPLN, THBS1, GUCY1B1, UCP3, SLC16A3, FGF18, SERPINE1, S100A11, ALDOC, TRPV2, ATF5, ADCY7, BICC1, FN1, SIGLEC11, NHSL2, PXDN, DDI2, ARHGAP22, RNF24, PAX3, BTG3, EXPH5, HSPG2, SLIT3, LRRC25, CA1, ENC1, CRIP2, AKAP12, HBA2, HIC1, PTPRE, COL3A1, GNG2, TAGLN2, MRC2, FBLN2, ROBO1, SLC2A3, ZFP36L2, COL5A2, COL6A1, S100A4, OMD, PPP1R3B, TNC, ADCY3, OSBPL3, LUM, CDR2L, ACTN1, PDE7B, LOXL1, MTMR11, INHBA, RASSF2, CAPN5, ITM2A, C1QTNF2, SEMA4F, DAPK1, CLU, FKBP7, PFKFB3, PLCB2, FREM1, SYNE3, TMSB4X, ZNF385B, LTBP4, TUBA1B, APOBEC3A, TSPAN11, GPR65, AFAP1L2, ANTXR2, SPATS2L, LTBP2, LMNA, NMI, APP, TMEM204, ANKRD2, ANXA2, CRISPLD1, NID1, ACTA2, GYPA, SERTAD4, GLT8D2, GXYLT2, RERG, CFH, ELOVL5
Column: 12864_2017_3799_MOESM2_ESM.xlsx-Table_S1-Unnamed_2

Genes (800): FBLN2, TBC1D1, KCNE4, GADD45B, HGF, TMOD1, ATP10A, FAM180B, GPR162, BMP5, PHLDB2, JAM3, ARHGEF26, DEF6, E2F8, FYB1, SLC12A2, CLIC2, KIT, PANX1, SLC39A8, PLP1, FBLN5, PTMA, VEGFD, S100A6, SLC6A6, LRP4, SOCS3, TSPAN4, OLFM1, DOCK8, CENPV, HMCN1, HTR2A, ENPP1, RRAGD, PMM1, BEX4, LY6E, MEOX2, CD48, SUSD5, NGFR, RARRES2, CDH2, COL3A1, TANC2, SH3BGR, THBS4, ZMYM1, ITGA2, LYN, SLC8A1, EVA1B, LPL, SFRP2, MYO9B, IL17RA, ID2, SORBS3, EXOC2, CRTAP, XPNPEP2, MMP16, CHRDL1, CDC14B, SHF, PCNX3, PGK1, ITK, APOD, MYOM3, ADAMTS2, AGMAT, CREB3L1, DAP, TMEM45A, CSRP1, PDE1A, B3GNT2, AEBP1, MYH11, CYBRD1, FOXP2, DZIP1, HEMGN, NMI, FUCA2, COL8A1, CCDC3, TLNRD1, RXRG, CNN3, TCEAL9, CTSK, IGFBP4, C1S, RIMBP2, PLD2, ADAMTSL5, RCSD1, MMP11, BIN1, RARG, EEF2K, TPBG, KCNJ12, KCNT1, COBL, AMPD2, PXDC1, PLAC9, FKBP10, IFI27L2, C2, GANC, NIBAN2, ANXA1, PAM, PKHD1L1, KLHL30, XAF1, PGP, PTPN12, FGF7, CD109, BMF, CAVIN4, PHKB, TGFB1I1, COL11A1, SETD7, PCSK6, CD9, PSD3, SOX6, MYPN, MYLK, ZDHHC13, CPEB1, CPXM1, ARSB, TRPV2, CACNA2D1, MPZ, ATP2A3, CILP2, PIP4P2, EBF2, PDGFD, EGR2, CYGB, NUMBL, NID1, RASSF2, LHFPL6, AK1, CA1, PPM1M, ELOVL5, WDFY4, PDLIM7, MCM10, COL5A2, WNT9A, PMP22, PPP1R27, MEGF6, IKZF1, CHAD, MFAP2, OSBPL6, PDGFRL, ITGBL1, TPX2, RAB3IL1, CCL21, ANKRD46, CYP1B1, SERPINH1, CRISPLD1, PLXDC1, NDRG1, PAX3, DDAH2, ERBB4, VAT1, ALDH1A2, COLEC12, LEPR, LRIG3, GPD2, ADCY7, SLC38A4, GMIP, SMARCD3, FAM20A, TIPE3, PRELP, CDC42EP1, SPON1, COMP, HRAS, ACTC1, TMEM98, SCN2A, TMSB10, H2BC12L, MRC2, DPYSL2, GADD45G, PDIA5, RHOJ, STOM, LDLRAD3, HTRA1, CSF1R, ALDH3A1, OAF, SLC25A25, VASH1, ANKRD23, FLRT2, PXYLP1, CRISPLD2, ROBO1, BASP1, RSPO3, LTBP4, TNMD, HOMER1, MTCL1, GDF15, PTK7, EMC9, SLC7A1, PTPN9, LEO1, AKAP12, CSRP3, SYDE1, LAT2, ISLR, SEMA3D, HIC1, MSC, MMRN1, ATL2, KLHL33, PLEKHA2, PPP1R1A, CCDC102B, LAMB3, CEP126, CXCL14, S100A4, RPL3, ASB2, FAM107B, MAST3, DACT1, PPP1R1C, BTG3, TMEM119, FKBP9, LCP1, MYLK2, COL5A1, ANXA4, PPBP, ARHGAP22, RGS22, GPR137B, ANOS1, PCOLCE, NFATC4, LRRC7, LRRC17, S100A11, SH3RF2, GHRL, CNTNAP4, GAS6, DEPTOR, PRKAB2, SCRN1, MILR1, THBS1, PLXNB2, PGM2L1, KLF4, PAMR1, PIK3R5, STRBP, EEF1A1, FHL2, ARRDC2, ANTXR1, SLC6A9, STAT6, FAM171B, COL14A1, EDIL3, NXPH3, PLXNB3, POPDC1, PRKD1, DGKB, PDE3A, NT5C1A, RGS1, HECA, PASK, PROX1, RRAD, MSTN, SLC37A4, ACTB, GSN, MYOZ2, PDGFRA, MARCKS, OMD, ADGRL3, C7, XG, PGM1, TLR2, OLFML3, AIM2, SH3BGRL, ING1, BST1, SYNGAP1, RCAN2, MNDA, CTSO, TRIM47, ERF, CYSLTR2, VCAM1, TNNT3, SERINC5, LARP6, F2R, MAN2B2, SMOC2, SFRP4, PGAM2, FZD2, LTBP3, IL23R, FKBP11, HBA2, EPHA3, IL34, TPM4, FZD1, PRPS2, GAL3ST4, RGS18, BOLL, CHD3, FBLN7, FMO3, ADCY3, SELL, SDK1, NLGN2, ASB11, IRS1, PLCL1, OGN, LRCH2, CLIP3, AHNAK2, GALNT5, FKBP7, ADD2, ASPNAT, FAM78A, COL1A1, CA5B, SLC66A3, SCARF2, BOC, ACTG2, FAM171A1, NAV3, UCP3, NTN1, TRPM6, NOTCH2, RNF43, ATP2B2, ANGPTL7, LIMA1, AQP11, MYL2, RAB31, SNX7, TNFAIP6, GABRB2, ADI1, SH3KBP1, OLFML2B, PROS1, P3H4, ITM2C, SNCA, CLEC2B, CYTH4, GLT8D2, TP63, COL6A1, IQGAP2, OSBPL3, MAN1C1, BCR, SLC26A9, GUCY1B1, CCN2, ARHGAP45, SLC16A3, NDST3, SHROOM3, CNTN5, PLEKHA5, MAFB, HK1, FAM184B, FSTL3, CPZ, SERPING1, ADH7, ZYG11B, DSE, LGALS3, INHBA, MPEG1, WIPF1, FAM135B, PRICKLE2, HBB, SEMA3E, MGAM, CFD, CDH11, SEMA4F, DLK1, MMP2, MYADM, RAB11FIP5, APP, ATP9A, MYL3, ANKS1B, MYOC, LAIR1, QSOX1, MID1IP1, ITGA11, PAK1, TRIP6, THSD1, TMEM9, PHKA1, HPGD, PTGER3, ABCD2, CD276, EPHB3, SHOX2, LBH, SGCE, ACTN1, PLEKHG3, ANGPTL1, WWTR1, NOS1, CDON, FN1, SRPX, MCTP1, GDF6, MPZL1, ITIH5, PRRX2, RNASE4, FGFR1, ZFP36L2, LOXL1, SLC2A1, PARVA, PHEX, AKNA, PTPRS, NAAA, FSCN1, FSD2, PLEKHO2, GYPA, GDF10, TGFB1, OLFML1, PALM, RAB7B, CEBPD, ASB4, CARMIL1, MICAL2, COL8A2, SCARA3, VIM, PRSS35, CASQ2, SASH1, FMOD, FLNA, IRAK4, MXRA8, EFHD2, GCA, CSF3R, TMED3, MFRP, DPT, SPON2, NUCB2, ABCC2, GPR161, ENOX2, FAM47E-STBD1, RPS6KA1, TPST1, PTPRD, ATP10D, ATL1, MYH3, MRC1, FCHSD1, CPA3, PRKAG3, XPO4, GPNMB, EPB41L1, SLC25A30, ASPN, GAMT, PAWR, CLMP, SRL, C1QTNF1, ACVR1C, SYNM, ALAS2, PLCB2, CFH, ABI3BP, SEMA4A, RNF24, CD163, CCN5, LAMA4, THEMIS2, PWWP3B, RUNX1T1, BICC1, LRRN4CL, TPM1, LUM, BRICD5, GULP1, FXYD5, COLQ, HACD4, TGFBI, CILP, PTPN6, MAPK6, PTGES, PYGL, FYB2, ACTA2, MSS51, TNNC1, TES, PTPRC, FBXL4, JAZF1, MCUB, FNDC5, PRKCB, MARK1, RYR2, PPP1R9B, KIRREL1, MYBPC2, PLXNC1, SNTB1, IGFBP7, PID1, CBR3, ARHGAP15, NRK, EEIG1, CYTH3, CTHRC1, GPD1, EMX2, ARL4A, SESN3, TNC, MDK, RNF157, NECTIN3, LHFPL2, AGRN, FAP, FBP2, SFRP1, IRF1, LRP1, IL10RA, FMNL1, ZNF541, FBLN1, FHIP1A, GLI1, C1R, RHOBTB1, STAB1, GALNT16, TBC1D2B, CTXN3, FNDC1, EBF1, PODN, SYT14, CCDC81, BGN, GNG2, MANBA, IRF4, GADL1, SLC43A3, EMILIN3, DGKA, ANKRD2, PAPLN, GPR65, AGTR1, SHTN1, RFESD, ZNF430, MXRA7, TMEM266, MAGED4B, NCS1, SRPX2, MICAL1, CALHM2, FAM89A, TKT, HOXD1, NHS, DKK3, SRI, PPP1R18, MYH8, FLT4, FAT1, F13A1, NKAPL, MMP14, FKBP14, IGSF10, TCTN2, NT5E, PLEKHA4, TGFB3, ARPC1B, NT5DC2, DDC, TAGLN, THBD, SMOC1, JUNB, PTPRJ, EEIG2, GEM, ELK3, SOX4, SYT2, TSHZ2, MSX1, TGFBR2, PGBD5, PHTF2, PDE7B, APOE, PNCK, PLTP, GXYLT2, IGF1, COL6A3, DPYSL3, SLC26A3, DBNDD1, NUPR1, MYH7B, DRC9, ESRRG, RAB34, ANO4, ADM, LSP1, DCLK2, PLN, TLR4, CHMP4C, SLC22A4, FGL2, APBB1IP, ITM2A, MASP1, PKIB, MEX3B, JAML, CALD1, MBOAT2, VASN, CDO1, KCTD12, ITGA4, PTGFR, IVD, ABHD2, NCF2, SERPINA1, MYL6B, ECM2, TMEM204, CCND2, ADAMTS12, CA12, PFKFB1, SNTB2, TPSD1, SLC2A3, SLC45A3, NETO2, LY96, GNB4, ADCY1, MYLK4, PLS3, LOX, PRKAA2, HPGDS, ADGRE1, PRICKLE1, MYO18B, GFOD1, CDKL5, H4C12, MAN1A1, PCDH18, ATL3, SOD3, DYRK3, ABCA8, SDC2, SPARC, GLIS3, TMOD2, PTGFRN, FLOT1, CMTM3, SLIT3, IL12RB2, PPP1R14C, ACTN3, CD163L1, ELF4, DAPK1, COL12A1, COL21A1, COL6A2, DCN, SLC17A9, TMSB4X, ANPEP, PDGFRB, DDIT4, MMP25, AMPD1, RRBP1, JHY
Column: 12864_2017_3799_MOESM2_ESM.xlsx-Table_S2-Additional_file_1_Table_S2_The_list_of_differentially_expressed_CR_WSD_genes_identified_in_the_present_study

Genes (776): RGS18, CDKL5, AKNA, LSP1, GEM, MYLK, HIC1, CDO1, PLEKHG3, HBB, FYB2, LRCH2, TPX2, SYNGAP1, SOD3, MYH11, RFESD, P3H4, KLF4, SHTN1, ATP2B2, DCLK2, FAM135B, PLN, ACTA2, COL6A3, CYSLTR2, BASP1, CYBRD1, NID1, MPZL1, SERINC5, PALS2, SMOC1, TAGLN, FBLN1, PARVA, NOTCH2, LOXL1, CEP126, KIRREL1, THSD1, THBS4, NXPH3, MARK1, OMD, FYB1, XPNPEP2, ALDH1A2, ITK, DCN, FAM171A1, GUCY1B1, PGBD5, PASK, CRISPLD1, SLC12A2, AK1, XG, PRKAA2, SH3BGR, SHF, NECTIN3, PGM1, CDON, NCS1, PIK3R5, ITM2C, CDH2, MAPK6, PCNX3, DPYSL2, TMEM266, CHMP4C, CLIP3, ATL1, CLIC2, FXYD5, RGS1, DPT, SLC26A3, KCNJ12, FAM20A, RAB3IL1, SLC43A3, PLAC9, NRK, PROX1, RYR2, SDK1, PDE3A, ERBB4, OLFML1, CTXN3, GALNT5, OLFML3, S100A6, CSRP1, SASH1, ABHD2, COLEC12, HRAS, TGFB3, SYNM, SPON1, SESN3, TNMD, CRTAP, MNDA, MARCKS, TPBG, FLT4, HMCN1, CCDC102B, S100A4, ENPP1, MYADM, PRKCB, MYL3, COL1A1, MDK, LHFPL2, FNDC1, GLT8D2, IL34, APP, ENOX2, RNF157, HEMGN, TGFB1I1, PFKFB1, FMO3, MMP25, NLGN2, EEIG2, ADAMTS12, THEMIS2, CDC42EP1, DAPK1, WNT9A, GALNT16, PRKAB2, SRPX2, GDF15, FN1, MYOZ2, SRL, SRI, LYN, MANBA, MASP1, TIPE3, TMEM9, GNG2, JHY, RIMBP2, NTN1, FBXL4, SCARA3, FAM184B, GYPA, CACNA2D1, PLXDC1, FAM78A, DDC, FSD2, ESRRG, CCDC81, LRP4, CALD1, SLC6A9, ATP9A, GPR162, HGF, RAB11FIP5, RRAD, PID1, ZMYM1, NT5DC2, FCHSD1, E2F8, EFHD2, PAMR1, LTBP3, BICC1, ITGBL1, OGN, MYL6B, SLC66A3, ALDH3A1, ANKRD23, PHEX, JAZF1, TMED3, COL21A1, FHIP1A, FSTL3, DOCK8, PPP1R14C, OLFML2B, BOLL, MMRN1, SOX4, ABCC2, GDF6, SH3RF2, MICAL2, CCND2, PPP1R1C, HACD4, LAMA4, CHRDL1, LCP1, VASH1, ACTN3, ATP2A3, AEBP1, EXOC2, PODN, EEF1A1, STBD1, EVA1B, GHRL, C1R, EEF2K, ADCY1, PAK1, CCDC3, RCSD1, OLFM1, ANKS1B, GABRB2, CSF1R, MAN2B2, LOX, PAX3, EEIG1, CD109, ARHGAP15, SUSD5, PHKB, CREB3L1, NHS, RARRES2, CLEC2B, PCDH18, OAF, CA12, CA5B, BCR, PAM, SLC6A6, MSX1, IKZF1, WDFY4, MYBPC2, VCAM1, ACTB, SEMA3E, FKBP11, RRAGD, KCNE4, APOD, MPZ, SLC8A1, ARRDC2, TLR4, CSF3R, CTHRC1, AIM2, F2R, CNTN5, POPDC1, PTPRJ, LRRC7, GFOD1, LPL, TMSB10, SYT2, ADM, BOC, GPR161, COMP, IGF1, PIP4P2, PCOLCE, ITIH5, SHOX2, MYH7B, LUM, IL10RA, COL11A1, CMTM3, FGFR1, COL5A1, GADD45B, MCM10, MSS51, SOX6, CEBPD, ACVR1C, CNN3, PNCK, SNTB1, CRISPLD2, PLD2, GAL3ST4, ECM2, SLC2A1, PDGFD, FBLN2, ANKRD2, PTPRS, NDST3, COLQ, SNX7, RUNX1T1, H2BC12L, PMP22, TLNRD1, ANTXR1, IGFBP7, GAMT, ROBO1, SLC39A8, ZNF430, PLTP, MYH8, NAAA, STOM, PMM1, C7, FAP, PDE1A, ELOVL5, GPNMB, DGKA, ADI1, SDC2, TRPM6, EMILIN3, SMOC2, MMP2, BMP5, ZNF541, PWWP3B, EBF2, CYTH3, PPP1R1A, SYDE1, ANPEP, PRSS35, MEGF6, CSRP3, MAST3, PKHD1L1, MID1IP1, TPSD1, SLC2A3, ERF, SLIT3, VAT1, LGALS3, PTPRD, GPR65, PRPS2, TMSB4X, RASSF2, CD9, JAM3, CCN5, ADCY3, LTBP4, MYH3, RNF43, MYLK2, ANOS1, EMX2, FKBP9, GXYLT2, IGSF10, EBF1, PSD3, SFRP4, TSPAN4, THBD, APBB1IP, FNDC5, PDGFRB, TRIP6, CA1, INHBA, FAM107B, PLEKHA4, PALM, PLEKHA2, DDIT4, PPM1M, CENPV, TNNC1, BST1, ALAS2, TMEM98, FMNL1, GPD2, IVD, NGFR, ACTC1, VIM, LAT2, COL5A2, MAN1C1, PDGFRL, SHROOM3, PRKD1, PAPLN, TES, NMI, AMPD2, PPP1R9B, SCARF2, KIT, MFAP2, PRRX2, KCNT1, CAVIN4, PHLDB2, COBL, MYLK4, MSTN, MYOM3, IL12RB2, SFRP1, NIBAN2, ADAMTS2, SERPINH1, GADD45G, PTPN12, SLC38A4, MRC2, TMEM204, NUCB2, COL8A1, AQP11, MEX3B, HOXD1, PTGFR, IRF1, PHKA1, WIPF1, TMOD2, SLC25A30, PRKAG3, FUCA2, SOCS3, TGFBI, PTMA, EDIL3, RAB31, IRAK4, MYO9B, AHNAK2, FAM89A, DLK1, PKIB, PLXNC1, NFATC4, STAT6, PDLIM7, ATL3, ATP10A, FKBP7, SNCA, TSHZ2, C1QTNF1, C1S, SFRP2, ANXA1, COL8A2, FOXP2, TRPV2, BRICD5, LAMB3, UCP3, ANGPTL1, ITGA2, SPON2, OSBPL6, RXRG, ARSB, DBNDD1, SLC25A25, LIMA1, AMPD1, LEO1, CILP2, CCL21, CPA3, DSE, CDH11, CPXM1, ATP10D, SEMA3D, PLCB2, TGFB1, STRBP, SORBS3, CD48, PRELP, MAFB, FAT1, VEGFD, NOS1, DAP, ADAMTSL5, ARPC1B, TPM1, IRS1, ADCY7, TGFBR2, NETO2, RARG, MMP14, CD276, BGN, PTGES, HTRA1, PRICKLE1, RAB34, LRRN4CL, LRIG3, ASB11, CBR3, QSOX1, LRRC17, IL23R, GPR137B, SERPING1, GLI1, PLEKHO2, TMEM119, EPHB3, NCF2, MCUB, ARHGAP45, PTPN6, NT5E, DZIP1, ID2, ITGA4, CD163, ASB4, IGFBP4, PROS1, SPARC, ADGRE1, CCN2, SYT14, FBP2, MXRA8, SEMA4A, MAN1A1, BTG3, CNTNAP4, GAS6, TANC2, COL14A1, MBOAT2, NT5C1A, ASPNAT, TMOD1, F13A1, ANXA4, CXCL14, JAML, PLEKHA5, SLC17A9, TNC, SLC7A1, COL3A1, ITGA11, S100A11, PGAM2, ABCA8, ISLR, PGP, PTGFRN, SH3KBP1, PHTF2, AGMAT, MXRA7, ELF4, GSN, TNFAIP6, TCTN2, EPB41L1, SLC22A4, PTK7, FSCN1, NDRG1, ADH7, ABI3BP, FBLN7, FMOD, DRC9, HTR2A, ADGRL3, APOE, GADL1, MYPN, SRPX, SLC45A3, RHOBTB1, SH3BGRL, RNF24, ACTG2, MMP16, DPYSL3, TP63, DKK3, HK1, BMF, SEPTIN6, DGKB, PGM2L1, DEPTOR, FAM171B, IFI27L2, HOMER1, KCTD12, ASPN, CDC14B, GNB4, PTPN9, GLIS3, MYO18B, SETD7, B3GNT2, TPM4, LHFPL6, PYGL, FAM180B, PGK1, TKT, GCA, RNASE4, TCEAL9, COL12A1, FKBP14, IQGAP2, CD163L1, ZFP36L2, PRICKLE2, NAV3, PLS3, TBC1D2B, BIN1, KLHL33, FBLN5, FLNA, KLHL30, NUMBL, MAGED4B, PDE7B, STAB1, FLRT2, COL6A1, HBA2, IL17RA, CTSK, SCRN1, CHAD, EPHA3, FZD2, SGCE, GULP1, WWTR1, ANGPTL7, FZD1, PTGER3, XAF1, CALHM2, MEOX2, NUPR1, RPS6KA1, PPBP, MCTP1, PXDC1, COL6A2, CYGB, RPL3, PLXNB3, MGAM, RGS22, FHL2, CFH, MICAL1, PLP1, ING1, ABCD2, CHD3, SELL, ITM2A, ADD2, DYRK3, AKAP12, MILR1, H4C12, THBS1, ANKRD46, HPGDS, MYOC, TPST1, LEPR, IRF4, HPGD, CLMP, ARL4A, FGF7, RRBP1, AGRN, ZYG11B, CASQ2, DACT1, OSBPL3, SLC26A9, SEMA4F, SLC16A3, ELK3, MPEG1, LBH, FKBP10, BEX4, AGTR1, PDGFRA, TNNT3, PANX1, RAB7B, RHOJ, ACTN1, TBC1D1, CARMIL1, TLR2, LDLRAD3, LRP1, RSPO3, PAWR, PLCL1, JUNB, MSC, GMIP, HECA, PLXNB2, PCSK6, GDF10, ATL2, CILP, PDIA5, LARP6, GANC, TRIM47, SLC37A4, MYL2, SMARCD3, RCAN2, CPZ, NKAPL, DEF6, TMEM45A, EGR2, XPO4, ARHGAP22, FGL2, CYTH4, CYP1B1, GPD1
Column: 12864_2017_3799_MOESM2_ESM.xlsx-Table_S2-Unnamed_2

Genes (244): ANGPTL7, MSX1, ARL4A, PTCH2, CXCL14, PTPRE, EGR2, NCF2, ATP8B1, CDKL5, COMP, SERPINH1, MS4A4A, TPPP3, PROS1, ANXA1, SLC12A7, GLT8D2, GPR65, CFHR4, COL1A1, GPR162, BMP5, SEMA4F, MID1, SLA, SFRP4, PDE7B, THBD, TNFRSF12A, FHL2, CCL21, ISLR, MYH7B, PMP22, ITM2A, PRKAR2B, AKAP12, DACT1, PFKP, ITGA5, FYB1, NGFR, RASSF2, CD44, ENPP1, ITGBL1, SELL, COL4A1, SNCAIP, HBB, SPARCL1, FSTL3, MYOC, DUSP5, COL5A2, TIMP1, CNN1, ANKRD2, NTN1, HSPA4L, C1QTNF3, ALDOC, CD58, ACTN1, PLN, ENC1, CA1, S100A6, TPBG, CD52, CSF1, CSF3R, CD248, SOD3, FLNA, OMD, PDLIM4, COL11A1, PTMA, SNX7, SGCE, CLIC2, MYH11, CLIC4, PLEKHA4, DPT, ACVRL1, ACTA2, FBLN2, PHLDA3, GUCY1B1, LMNA, PTPRD, SNAI2, EPHA3, WWTR1, FGL2, NDST3, ADAMTS8, DPYSL3, CRIP2, SEC24D, TGFB3, NMI, ACTG2, DLK1, CCL2, INHBA, THBS4, CARD9, GSN, SLC2A3, NPR3, RET, ZFP36L2, AMPH, MATN2, S100A11, PLAU, FAP, MTMR11, SH3BGRL, CNN3, COL5A1, ANXA5, PTPRC, DAPK1, ATF5, VIM, LASP1, PROCR, CAPN5, MMP2, ANXA2, FGF18, HSPG2, MNDA, MYL2, TGFBR2, RND3, PLCB2, LYN, IGFBP6, CRIP1, C7, CSRP3, LAMA4, SLC35F2, LCP1, DUSP6, CCN2, PIK3R5, ROBO1, CFH, CLIC1, DCLK1, TMSB10, PCOLCE, ITGA4, MMP25, CCND1, LTBP2, LMO3, MARCKS, GYPA, LGALS3, MAP2, MYOZ2, MMRN1, PLXDC1, MYL6B, DKK3, LTC4S, LOXL1, CHD3, ADAMTS2, ELOVL5, RAB31, SLIT3, ARF3, THY1, TNC, TNMD, FMOD, THBS1, SLC1A4, SERPINE1, PGF, BGN, CPA3, QPCT, ALOX5AP, IRF1, MSN, PAM, VCAM1, CLU, FADS2, HK2, CD9, MXRA7, TAGLN, F2R, AGTR1, APP, FAT1, TNFAIP6, PLTP, LUM, SCN5A, PRG4, COL3A1, SCG3, GEM, S100A4, CYTH3, EMP1, COL6A3, RNF24, STMN2, CXCL11, ADCY7, TRPV2, LTBP4, CCND2, GPNMB, SEMA4A, TAGLN2, NCS1, C1QTNF1, CAPN6, DYNLL1, CSPG4, SRPX2, IGFBP7, SPARC, HIC1, SH3BGRL3, PPBP, TPSD1, ADCY3, SRPX, NID1
Column: 12864_2017_3799_MOESM2_ESM.xlsx-Table_S3-Unnamed_2

Genes (14): MYH13, PFKFB1, UCP3, ACVR2B, PAX3, PGM1, CHAF1B, MYBPC2, PFKFB3, FBXL4, SERPINE2, ENOX2, PHKA1, ASB4
Column: 12864_2017_3799_MOESM2_ESM.xlsx-Table_S3-Unnamed_3

Genes (374): CHD3, APOD, PTK7, KLF4, COL8A1, TSPAN4, CDKL5, SLC22A4, C1S, SERPING1, DACT1, PDGFRL, LCP1, THBS1, PRKCB, EEIG1, SH3BGRL, NUCB2, MXRA7, PTPRJ, CTSO, HPGDS, IGFBP4, GLT8D2, ACTB, CFH, OMD, NOTCH2, CEBPD, ENPP1, SEMA4A, EEF1A1, B3GNT2, RGS1, PHEX, SOD3, SPARC, CA5B, MYH7B, AMPD2, MGAM, CSF1R, SRI, SRPX, CILP, SEMA4F, LTBP3, GPR161, APP, RYR2, TGFB3, GPR65, FBLN1, S100A11, LUM, LOXL1, INHBA, TGFB1, FZD2, MANBA, SHOX2, CSF3R, FGF7, ADAMTS2, NDST3, PTPRC, RNF24, TLR4, LYN, ADH7, MYH11, PPBP, GADD45B, LEPR, IGF1, FKBP11, PDGFRA, THBS4, CYTH3, MMP2, ISLR, LRP1, LGALS3, PTPN6, C7, GPNMB, PLP1, TGFBR2, ABHD2, CCND2, LHFPL6, SLC6A9, PLTP, FSTL3, CDH11, TMSB10, COLQ, BASP1, S100A6, SELL, PLXDC1, PRELP, PLN, GPR137B, TPBG, PTGFR, PLXNB3, ATP2A3, MYO9B, SLIT3, PIK3R5, AIM2, ESRRG, LIMA1, LTBP4, DDAH2, RAB31, GDF15, CDO1, MAN1C1, GYPA, CRTAP, LSP1, ING1, FGL2, NCS1, GUCY1B1, CLEC2B, TNC, CNTN5, IGFBP7, SERPINH1, PLD2, PMP22, ACTA2, SLC6A6, FZD1, PALM, APOE, ITGA2, SNTB2, ERF, MMP11, ITM2C, DPYSL3, LOX, ARL4A, LRRC17, CD9, MPZL1, FYB1, FMO3, APBB1IP, NFATC4, NDRG1, PROX1, NMI, PRPS2, GDF10, VCAM1, BGN, ITK, RAB3IL1, ELOVL5, IRAK4, ABCA8, PTPN9, VIM, COL5A2, MSC, SRPX2, LAMA4, CYP1B1, CYTH4, HTR2A, FMOD, MYOZ2, NID1, HBB, MYL6B, WIPF1, CTSK, MMP25, ITGA4, TNFAIP6, H2BC12L, IQGAP2, SFRP4, GEM, CSRP3, DPT, COL5A1, MSX1, S100A4, CDON, IL10RA, MYL2, C2, TGFBI, RARRES2, PDE7B, SOCS3, CASQ2, TMED3, COL11A1, PTGES, GCA, FLT4, GSN, FXYD5, BST1, ACTG2, PTPRD, CCN2, FMNL1, DLK1, ADCY7, ZFP36L2, FHL2, MYLK, ECM2, ROBO1, MMRN1, ELK3, EPHB3, WWTR1, CD163, TNNC1, NCF2, RASSF2, CNN3, CCL21, SLC7A1, TPST1, SEMA3E, CDH2, NUPR1, PDGFRB, FGFR1, PTPRS, ANXA1, PLCB2, CYSLTR2, ACTN1, EGR2, MYL3, ELF4, NTN1, TPSD1, COL1A1, AGTR1, PAM, F2R, IL17RA, CDC14B, GAS6, AEBP1, PLXNC1, PLEKHA4, EBF2, TGFB1I1, KIT, LAIR1, TKT, XAF1, BMP5, THBD, ANXA4, FLNA, JUNB, ACTC1, PDE1A, RUNX1T1, PARVA, CD48, HTRA1, TRPV2, LPL, ANPEP, RPS6KA1, ITGBL1, ADCY3, IRF1, FSCN1, PMM1, FAT1, MMP16, PRKD1, SGCE, AKAP12, COL3A1, COMP, PDE3A, MDK, SLC8A1, LAT2, PYGL, HIC1, XPNPEP2, DKK3, C1QTNF1, MAN1A1, PTMA, MARCKS, ANGPTL7, PDGFD, DAP, ID2, CXCL14, DSE, ADD2, ITM2A, ADM, EPHA3, STAT6, GLI1, MAFB, ANKRD2, MFAP2, F13A1, GPR162, MYOC, RNASE4, COL6A3, SLC2A1, NT5E, DAPK1, LY6E, CA1, EDIL3, MNDA, DEF6, FBLN2, SOX4, TNMD, PAWR, FBLN5, CALD1, NGFR, ARPC1B, TPM4, BCR, CDC42EP1, ASPN, ARSB, PROS1, FAP, MMP14, GMIP, TLR2, XPO4, SLC2A3, THEMIS2, TAGLN, VAT1, CSRP1, IKZF1, COLEC12, CA12, PRRX2, DGKA, DPYSL2, RCAN2, C1R, CFD, SORBS3, TMOD2, CLIC2, MPZ, MEOX2, CPA3, SFRP1, PTPN12, PLS3
Column: 12864_2017_3799_MOESM2_ESM.xlsx-Table_S3-Unnamed_5

Genes (66): HK1, CACNA2D1, IL12RB2, PGM1, PDLIM7, PANX1, PAK1, OLFM1, AK1, ABCD2, TPM1, UCP3, ENOX2, CHAD, MAPK6, PHKA1, RRAD, ERBB4, MYH3, TNNT3, LAMB3, SLC37A4, RXRG, SLC12A2, MYBPC2, SMARCD3, PRKAA2, RRAGD, FBXL4, PPP1R1A, PFKFB1, ATP2B2, ASB4, DDC, FBP2, PAX3, HRAS, IRS1, GADD45G, PRKAB2, PLCL1, TP63, AMPD1, HECA, PGAM2, PGK1, HPGD, IRF4, GPD2, ACTN3, SH3BGR, IVD, GAMT, MSTN, HOXD1, HOMER1, TPX2, BIN1, SLC26A3, ABCC2, FLOT1, SNTB1, MYH8, NOS1, GABRB2, PHKB
Column: 12864_2017_3799_MOESM2_ESM.xlsx-Table_S3-Unnamed_6

Genes (8): SETD7, PFKFB1, PRKAA2, PFKM, RPL13A, IRS1, PRKAG3, UCP3
Column: 12864_2017_3799_MOESM2_ESM.xlsx-Table_S4-Additional_file_1_Table_S4_qRT-PCR_primers_used_in_the_study

Genes (10): TNFRSF12A, AEBP1, MDK, CCDC81, SMOC1, RRAD, PTGFR, SFRP2, SERPINE1, POSTN
Column: 12864_2017_Article_3799.nxml--Gene_symbol
Caption: whose expression was significantly affected by a WSD and remained dysregulated after CR (Fig. **2**)  The effect of CR on WSD-induced gene expressionPOSTNSMOC1MDKSFRP2AEBP1PTGFRRRADTNFRSF12ASERPINE1CCDC81

Paper: PMC5445270
